Paper: PMC8261504 (part 41 of 183)
Source: Rummagene, which extracts columns of genes from supplementary tables. Genes are given as human symbols even where the study used another organism, and not in the table's order.

Column: ADVS-8-2101458-s013.xlsx-S_Table_8_3_GSE21032-Unnamed_69
Caption: Supporting Table 8.3  Click here for additional data file
Genes (1320): ABCB4, ABCC10, ABCC2, ABCC3, ABCD3, ABCF2, ACADM, ACAP1, ACBD4, ACER3, ACO1, ACP5, ACSL4, ACTN4, ACYP1, ADA, ADAM11, ADAM28, ADAP2, ADCY5, ADCY8, ADCY9, ADGRE2, ADRB1, ADSL, AHCTF1, AHCY, AHNAK, AHNAK2, AHSG, AIMP2, AIRE, AK7, AKAP1, AKAP12, AKR1A1, AKR1C3, AKT2, ALAS1, ALCAM, ALDH1A1, ALDH3A1, AMACR, AMN, ANKRD33, ANKRD55, ANLN, ANP32B, ANTXR2, ANXA2, ANXA3, ANXA5, AOPEP, AP1S2, APAF1, APCS, APEH, APLN, APOC3, APOE, AQP9, AR, ARAF, ARAP2, ARCN1, AREG, ARG2, ARHGDIA, ARHGEF25, ARHGEF40, ARID3B, ARID5B, ARIH1, ARLN, ARSG, ASCL2, ASPM, ATF3, ATG14, ATG3, ATL3, ATM, ATP5MG, ATP6V1C1, ATP6V1G1, ATP8A1, AXIN1, AXIN2, B3GALT5, B3GALT6, B3GNT5, B3GNT8, BAIAP2L1, BAIAP3, BCL10, BCL2L1, BDKRB1, BGN, BHLHE40, BHMT, BLM, BORA, BRCA1, BRD8, BRD9, BRDT, BTG1, BTG2, BTK, BTNL9, BUB1, BUB1B, BZW2, C11orf96, C1QA, C1QB, C1QC, C1QL3, C2CD4B, C3AR1, C3orf80, C5orf24, C8orf33, CA10, CABIN1, CACNA1G, CACNA2D3, CALD1, CALM3, CALML3, CAMK2A, CAMK2G, CAMSAP2, CAP1, CAPS, CARD11, CARS1, CASP3, CASP8, CASP8AP2, CAT, CAV1, CAV2, CAVIN2, CBLB, CBX2, CBX3, CBX5, CBX6, CBX7, CCDC34, CCDC86, CCK, CCL17, CCL22, CCL23, CCL3, CCNB1, CCNB2, CCND2, CCNE1, CCNG1, CCNG2, CCP110, CCR9, CD164, CD200R1, CD300LD, CD36, CD3G, CD44, CD55, CD5L, CD80, CD81, CD83, CD84, CD9, CDA, CDC16, CDC25A, CDC42, CDC42EP2, CDC45, CDCA8, CDCP1, CDH1, CDH11, CDK1, CDK17, CDK2AP2, CDK9, CDKL1, CDKN1A, CDKN2A, CDR2, CDT1, CEACAM6, CEBPB, CEBPG, CELA1, CEMIP, CENPF, CENPK, CEP290, CEP55, CEP57, CERS2, CFB, CFC1, CFHR1, CFP, CHAC1, CHAF1B, CHDH, CHEK2, CHL1, CHST1, CHST11, CHST4, CHUK, CIDEC, CKAP5, CKB, CKS2, CLCA2, CLCN4, CLDN10, CLDN5, CLEC5A, CLIC1, CLK3, CMTM6, CNNM2, CNP, CNTNAP4, COL14A1, COL15A1, COL8A1, COLEC10, COLEC12, COLGALT1, COQ10B, CORO1C, COX6C, COX7C, COX8A, CPD, CPE, CPEB4, CPS1, CRABP1, CREB3L3, CREM, CRISP1, CRK, CRLF1, CRY1, CRYL1, CRYZ, CS, CSE1L, CSPP1, CST1, CTDP1, CTSB, CTSC, CTSF, CTSL, CTSO, CTSS, CTSZ, CUEDC2, CWF19L1, CXADR, CXCL12, CXCL16, CXCL2, CXCL3, CXCL6, CXCL8, CXCR4, CXCR6, CYP1B1, CYP2E1, CYP7B1, CYRIA, DAB2, DAG1, DAZAP2, DBT, DCC, DCDC2, DCX, DDB1, DDIT3, DDOST, DDX18, DDX60, DEFB110, DENND2A, DENR, DERA, DGKQ, DHPS, DHRS1, DHX15, DIAPH3, DIO1, DKC1, DLK1, DLX1, DNAJB6, DNAJC22, DNAL1, DNALI1, DNMT3A, DNPEP, DPP6, DPY19L1, DPYS, DRAM1, DSC3, DSN1, DSTN, DTNA, DTX3L, DUOXA2, DUSP10, DUSP2, DUSP5, DUSP7, DYNC1I2, DYRK2, E2F2, E2F3, E2F8, EAF2, EBP, ECM1, EDN1, EEF1G, EFNA1, EFNB1, EFNB2, EFR3A, EGR2, EGR3, EHHADH, EHMT2, EI24, EID1, EIF2AK2, EIF2D, EIF2S1, EIF4G1, EIF5B, ELK4, ELOVL2, ELOVL5, EMG1, ENOPH1, ENPP1, ENPP2, ENPP3, ENTPD3, ENTREP3, EPB41L3, EPHA1, EPHA2, EPS15L1, EREG, ERN1, EVI2B, EXO1, EXOC5, EXOSC9, F11R, F13B, FAM114A2, FAM117A, FAM135A, FAS, FBLN7, FBXL15, FBXL5, FBXO3, FBXO6, FBXW8, FCER2, FCGR2A, FCGRT, FCMR, FDFT1, FDXR, FEN1, FES, FFAR2, FGF7, FGFR1, FGL2, FHL1, FIBIN, FIGNL1, FKBP1B, FLNC, FLOT2, FMNL1, FMNL2, FMR1NB, FOSL1, FOXA1, FOXB1, FOXN3, FOXO1, FOXO3, FSTL5, FURIN, FZD8, G6PC1, GABRA1, GABRB2, GAL3ST4, GALNS, GAPDHS, GAS1, GAS7, GCK, GDAP1, GDE1, GDI1, GDI2, GGA2, GGH, GGT1, GIMAP6, GINS2, GIPC1, GIT2, GJA1, GLRX, GLS2, GLUL, GMFG, GMPPA, GNAI1, GNAI2, GNAI3, GNAQ, GNAS, GNB2, GNB3, GNG11, GNG4, GNL3, GOLGA4, GPC1, GPIHBP1, GPM6A, GPR135, GPR87, GPRC5B, GPS1, GPT, GPX8, GRK3, GRM5, GRSF1, GSAP, GSDMB, GSTM1, GSTM2, GSTP1, GTF2E1, GTF2I, GUCA2A, GUCY1A2, GUK1, GYS1, GYS2, GZMB, H2AC4, H2AZ2, H2BC17, H2BC21, H3C13, H3C3, H3C4, H3C7, H4C12, H4C5, HACL1, HADH, HAGH, HAPLN4, HARS1, HBA2, HBB, HBEGF, HDAC2, HDAC4, HDAC8, HDAC9, HELLS, HEXIM1, HEY1, HIF1A, HILPDA, HIPK1, HIPK2, HJV, HK2, HLA-A, HLA-C, HLA-DPB1, HLA-DQA2, HLA-DRB1, HLA-E, HLF, HMGB2, HMOX1, HNRNPA1, HNRNPA2B1, HNRNPA3, HNRNPD, HNRNPF, HNRNPU, HOXA2, HOXB2, HOXB9, HOXD9, HP, HRH2, HSD17B4, HSP90AA1, HSP90AB1, HSPA12A, HSPA1B, HSPA8, IAH1, ID1, ID2, ID3, IER3, IFI30, IFI44, IFI44L, IFIT3, IFITM1, IFNA1, IFNA17, IFNA21, IFNG, IFNGR2, IFT22, IFT25, IGF1R, IGFBP3, IGFBP4, IGFBP6, IKBKG, IL17RB, IL17RD, IL1B, IL1RN, IL4, IL40, IL6, IMPA1, INAVA, ING1, INHBA, INPP1, INPP4B, INPPL1, INSRR, INVS, IQGAP1, IQGAP2, IRF7, ISG15, ITGA2, ITGB7, ITM2A, ITPR1, ITPR2, JAK1, JAK2, JAM2, JCHAIN, JMJD1C, JMJD8, JUN, KANK2, KAT2B, KCNC2, KCND2, KCNJ10, KCNJ16, KCNJ3, KCNMA1, KCNMB1, KCTD12, KCTD7, KDM5C, KHNYN, KIF1B, KIF5B, KIR2DS3, KLF1, KLHDC1, KLHL6, KNOP1, KNSTRN, KPNA2, KPNA6, KRT14, KRT18, KRT26, LACTB2, LAMA2, LAMP3, LAPTM4A, LARP4, LAS1L, LBH, LBR, LCK, LDHA, LEF1, LEPR, LGALS1, LGALS3, LGALS3BP, LGMN, LHFPL2, LHX6, LIG3, LILRB3, LITAF, LMNB1, LOC728392, LOX, LRFN1, LRP1, LRRC15, LRRC37A3, LSM14A, LSM14B, LSM3, LSM5, LST1, LUZP1, LYRM9, MAGI2, MAN1C1, MAN2B1, MAN2B2, MAP1LC3A, MAP2K1, MAP2K3, MAP2K5, MAP2K7, MAP3K2, MAP3K3, MAP3K7, MAP3K9, MAPK13, MAPK14, MARCKSL1, MASTL, MAZ, MBOAT1, MBTPS1, MC4R, MCC, MCCC1, MCHR1, MCM3, MCM4, MCM5, MCTP2, MDFIC, MDM2, MED11, MED22, MED23, MEF2A, MFN2, MGAT4B, MIDEAS, MINDY1, MIS12, MKI67, MLC1, MME, MMP1, MMP12, MMP2, MMP24, MMP3, MMS19, MNT, MPZL2, MRC1, MRPL34, MRPS21, MRTO4, MSH6, MSI1, MSLN, MT1HL1, MTAP, MTFP1, MTHFD1, MTM1, MTR, MTRR, MUC2, MXD1, MYBL1, MYC, MYCT1, MYEF2, MYH10, MYH3, MYNN, MYO1B, MYO1G, MYO5C, MYO7A, MYOF, NAA10, NAA50, NACC2, NAGPA, NALF1, NAP1L1, NAP1L2, NAP1L3, NAT1, NAT10, NBN, NCBP1, NDRG2, NDUFA2, NDUFB1, NDUFS5, NDUFS6, NDUFS7, NDUFS8, NDUFV3, NEFH, NEFM, NELFA, NFAM1, NFIA, NFIB, NFIL3, NFIX, NFKB1, NFKB2, NFKBIA, NGEF, NGF, NHERF2, NKG7, NLGN4X, NMD3, NNT, NOCT, NOS3, NOTCH2, NOX5, NPTX2, NQO2, NRIP2, NRP2, NRXN1, NUB1, NUDT15, NUP210, NUP98, OAS1, OAS2, OASL, OAZ1, OCSTAMP, OGFR, OGG1, OIP5, OLFM1, OLFML3, OMA1, OPN1SW, OR52D1, OR6B3, OR7A10, ORC4, OSBP2, OSBPL8, PAK1IP1, PAPPA, PARN, PARP9, PAX5, PBX1, PBXIP1, PCGF5, PCK1, PCMTD1, PCNA, PDAP1, PDCD4, PDCD6, PDE1A, PDE5A, PDGFB, PDGFRA, PDHX, PDK3, PDLIM1, PDPK1, PDZD2, PELI1, PER2, PEX10, PFDN2, PFKP, PFN2, PGAP1, PGM1, PGM3, PGRMC2, PHACTR4, PHB1, PHETA1, PHKB, PHLDA1, PHLDB2, PHOSPHO1, PHOX2B, PHYH, PIAS3, PIGA, PIK3C3, PIK3CA, PIK3CB, PIK3R1, PIK3R2, PIK3R3, PIK3R5, PIM1, PIN1, PIP5K1B, PITX1, PIWIL1, PKMYT1, PLA2G4A, PLA2G5, PLAAT4, PLAC8, PLAT, PLCB1, PLCL2, PLEKHA2, PLEKHA4, PLEKHB2, PLET1, PLGRKT, PLIN2, PLIN3, PLP1, PLPP2, PLSCR1, PLSCR2, PLSCR4, PLVAP, PMP22, PNPLA4, PODXL, POLD4, POLE2, POLR2B, POLR2C, POLR2F, POLR2K, POLR3G, PON1, POU2F2, PPA1, PPAN, PPARG, PPFIA1, PPIG, PPP1R3C, PPP2CB, PPP2R2B, PPP2R5C, PPP3CB, PPT2, PRC1, PRDX2, PRDX3, PRKAA2, PRKACA, PRKACB, PRKACG, PRKAR1B, PRKAR2B, PRKCA, PRKCG, PRKCQ, PRKG2, PRKN, PRKRA, PRMT1, PROCR, PRPS1, PRPSAP1, PRR11, PRSS16, PSEN1, PSMA4, PSMB6, PSMB8, PSMC1, PSMC4, PSMC6, PSMD10, PSMD13, PSMD3, PSMD5, PSMD6, PSMD7, PSMD9, PSME3, PTGER2, PTGIS, PTGS1, PTK2, PTPMT1, PTPN1, PTPN2, PTPRC, PTPRD, PTTG1, PTX3, PXK, PXMP2, PYGL, PYROXD1, QPRT, RAB11A, RAB11FIP3, RAB14, RAB25, RAB3GAP2, RAB5A, RAB7B, RABEPK, RACK1, RAD1, RAD21, RAD50, RAD54L, RALA, RALGDS, RALY, RAMP1, RANBP1, RANBP2, RASSF4, RASSF6, RB1, RBIS, RBL1, RBX1, RCC2, RDH12, REEP1, REEP5, REPS2, RFC4, RFC5, RFLNB, RGL1, RHOB, RHOC, RHOT1, RHOU, RIC1, RIMKLB, RIPK2, RIPOR2, RLN1, RNASE4, RNF11, RNF113A, RNF181, RNFT1, ROR2, RPA3, RPGRIP1, RPL10A, RPL12, RPL15, RPL18A, RPL24, RPL29, RPL32, RPL34, RPL36A, RPL3L, RPL4, RPL7A, RPN2, RPP38, RPS27A, RPS4Y1, RPS6KA3, RPS6KB1, RPUSD2, RRAGB, RRAS, RRM2, RTL8C, RUFY1, RUNDC3B, RUVBL1, RYBP, S100A12, S100A4, S1PR1, S1PR3, SACM1L, SAMD9L, SAR1A, SASH1, SAT1, SC5D, SCD, SCG3, SCG5, SCIN, SCN1B, SCN3B, SCNN1A, SCPEP1, SDCCAG8, SDHAF3, SDR42E1, SELE, SELENBP1, SELENOT, SEMA3F, SEMA6C, SERINC2, SERPINA3, SERPINB5, SF3B3, SFN, SFRP1, SFXN5, SGSM3, SHB, SHCBP1, SIKE1, SIRT7, SKP1, SLBP, SLC11A1, SLC13A2, SLC14A1, SLC16A3, SLC19A1, SLC1A3, SLC1A5, SLC24A3, SLC25A28, SLC25A37, SLC25A6, SLC26A2, SLC27A3, SLC2A12, SLC2A3, SLC30A3, SLC35A1, SLC37A1, SLC38A2, SLC39A14, SLC3A1, SLC41A1, SLC4A2, SLC68A1, SLC6A12, SLC6A14, SLC6A9, SLC7A1, SLC7A10, SLC7A2, SLC7A5, SLC7A8, SLC8A3, SLC9A1, SLC9A6, SLCO2A1, SMAD6, SMARCA1, SMARCA5, SMARCE1, SMC1A, SMC2, SMC4, SNAI3, SNAPC3, SNN, SNRNP70, SNRPE, SNRPF, SNTB2, SNX17, SNX24, SNX6, SOCS1, SOD2, SORBS1, SOX1, SOX11, SOX17, SP4, SPARC, SPATA2L, SPCS2, SPP1, SPRED2, SPTAN1, SPTBN1, SPTLC3, SPTSSA, SREBF2, SRPRA, SRSF4, SRSF5, SSBP1, SST, SSTR1, ST14, ST3GAL1, ST3GAL6, STAG1, STAR, STARD4, STAT5B, STATH, STC2, STK17A, STX12, SUB1, SUMF1, SUPT4H1, SYCE2, SYK, SYNPO2L, SYTL4, TAB1, TACSTD2, TADA2B, TAF12, TAP1, TARBP1, TAX1BP3, TBC1D8B, TBXA2R, TCF4, TCF7, TCTN1, TECR, TENT4A, TEPSIN, TERB1, TFB2M, TFF1, TFF2, TFF3, TFRC, TGFB1, TGFB3, TGFBR1, TGM2, THOC1, THOC2, THSD7A, THUMPD2, TIA1, TLE2, TLE5, TLK1, TLR4, TM4SF4, TMEM131, TMEM141, TMEM158, TMEM259, TMEM266, TMEM267, TMEM63A, TMEM68, TMOD4, TMPRSS4, TMSB4X, TNFAIP8, TNFRSF10B, TNFRSF19, TOB1, TOPBP1, TP53BP2, TPM1, TPM3, TPPP3, TRIB3, TRIM51, TRIM59, TRIM6, TRIO, TRIP13, TRMT1, TRMT61A, TRO, TRPM4, TRPV2, TRUB1, TSC2, TSC22D3, TSG101, TSPYL1, TSSK2, TTK, TTN, TTPA, TTYH3, TUBA1B, TUBB, TUBB2A, TUBB4A, TUBB6, TUSC3, TWIST2, TYMS, UBA52, UBE2C, UBL3, UBXN7, UCK2, UGDH, UGP2, UGT1A8, UGT2B15, UNC119, UNC5B, UNCX, UNG, UPF3B, UPP2, UQCC4, UQCRB, USP10, USP17L2, VAMP2, VAMP5, VAV3, VDAC2, VIM, VKORC1, VPS13C, VPS33B, VPS37C, VRK1, VTN, WDR45, WNT4, WNT5A, WSB1, XBP1, XK, YBX1, YBX3, YES1, YIPF5, YTHDC1, YWHAE, YWHAG, ZBED2, ZCCHC24, ZCCHC8, ZDHHC8, ZEB2, ZER1, ZFP36L1, ZFPL1, ZFX, ZFYVE9, ZG16, ZMYM6, ZMYND11, ZMYND8, ZNF180, ZNF219, ZNF257, ZNF264, ZNF280D, ZNF287, ZNF423, ZNF44, ZNF445, ZNF564, ZNF582, ZNF583, ZNF92, ZWILCH

Column: ADVS-8-2101458-s013.xlsx-S_Table_8_3_GSE21032-Unnamed_70
Caption: Supporting Table 8.3  Click here for additional data file
Genes (1282): AADAC, AASDHPPT, AASS, ABCB11, ABCC2, ABCC4, ABCD2, ABCG2, ABL1, ABLIM3, ACACA, ACAP3, ACOD1, ACSBG1, ACSF2, ACSS1, ACTA1, ACTG1, ACTG2, ACTN3, ACVR1B, ADAM10, ADAM23, ADAM8, ADAMTS2, ADAR, ADCY5, ADCY9, ADIRF, ADISSP, ADM, ADNP, ADRB2, AEBP1, AGRN, AGTR1, AK2, AK4, AKAP1, AKR1E2, AKT3, ALB, ALDH4A1, ALDH7A1, ALDH8A1, ALDH9A1, ALDOA, ALG6, AMOTL1, ANAPC1, ANGPT2, ANK3, ANKRA2, ANKRD36B, ANKRD7, ANLN, ANP32B, ANXA1, ANXA9, AP2M1, AP3B1, APBA3, APOE, AQP11, ARAP2, ARC, ARFRP1, ARHGAP25, ARHGAP6, ARHGDIB, ARID3B, ARIH1, ARPC5L, ARSD, ARTN, ASB1, ASB3, ASCC3, ASF1A, ASMTL, ATAD2, ATAT1, ATF3, ATG4D, ATOSA, ATP4A, ATP5MC1, ATP6V0A2, ATP6V0B, ATP6V0D1, ATP6V1D, ATP6V1E1, ATP8B4, ATR, ATRN, AUH, AURKA, AURKB, AVPI1, B2M, B3GAT3, BAD, BAG1, BAG3, BATF3, BBS9, BCAM, BCAP29, BCAR3, BCL9, BECN1, BGN, BIRC2, BIRC6, BLOC1S4, BLOC1S6, BMAL1, BMP2K, BMP4, BMPR2, BORCS8, BRCA1, BRCA2, BSG, BTRC, BUB1, BUB1B, C11orf24, C12orf57, C1QB, C1QBP, C1S, C1orf216, C1orf226, C1orf54, C2, C5, C5AR1, C7, CA3, CA8, CACNA1H, CACYBP, CALB1, CALD1, CALM3, CALML5, CALU, CAMK1, CAMLG, CANT1, CAP1, CAPZA2, CASP8, CASP9, CAV1, CBFB, CBLB, CBS, CBX3, CBX8, CCDC14, CCDC85C, CCL4, CCN2, CCNA2, CCNB1, CCNB2, CCNC, CCNE1, CCNE2, CCR2, CCT2, CD1E, CD200, CD24, CD247, CD2AP, CD38, CD58, CD68, CD79B, CD83, CD86, CDC14B, CDC27, CDC42, CDC42BPA, CDCA8, CDH11, CDK3, CDK7, CDKN1A, CDKN2AIP, CDSN, CELF3, CENPE, CENPM, CEP41, CEP55, CEP63, CERS2, CFAP410, CFB, CFC1B, CFD, CFH, CFI, CH25H, CHD3, CHD4, CHD8, CHI3L1, CHST15, CIB1, CIP2A, CIPC, CLDN8, CMAS, CNIH1, COA3, COBL, COL15A1, COL4A1, COL5A1, COL5A3, COLEC11, COPA, COPE, COQ8A, COX7A2, COX7C, CPE, CPXM1, CRCT1, CREB3L3, CREB3L4, CREM, CRIPTO, CRK, CSF1R, CSNK2A1, CSNK2B, CST11, CTBP2, CTNNA1, CTNND2, CTPS1, CTPS2, CUL1, CUX1, CX3CR1, CXCL1, CXCL11, CXCL3, CXCL8, CXorf38, CYBA, CYFIP2, CYLD, CYP1A1, CYP1A2, CYP27B1, CYP2E1, CYP3A43, CYTH4, DACH1, DAG1, DAP, DAP3, DARS1, DBI, DBN1, DBT, DCP2, DCPH1, DDB2, DDIT4, DDR1, DDX27, DDX60, DEFB1, DEFB112, DEFB4A, DENND1B, DEPDC1, DET1, DGKA, DHCR24, DKK1, DLC1, DLGAP5, DLK2, DLL1, DNA2, DNAJB1, DNAJC13, DNAJC7, DNASE2, DNM1, DNPH1, DOCK7, DPAGT1, DRAP1, DRC8, DST, DTD2, DTNB, DUSP4, DUSP5, DYNLT1, E2F2, E2F5, EBPL, EDEM3, EEF1A2, EEF1B2, EEF2, EFEMP2, EFNB1, EFNB2, EGF, EGFL7, EGLN3, EHF, EIF2AK2, EIF4B, EIF4G2, EIF4G3, ELK1, EMP1, ENPP2, ENPP4, EPB41, EPB41L1, EPYC, ERBB4, ERLIN2, ESRRB, ETS2, EVA1B, EVI2A, EWSR1, EXPH5, EYA1, F13A1, F2RL1, FAABTP, FABP4, FADS1, FAM120AOS, FAM169A, FAM50A, FAM53B, FANCE, FAS, FASLG, FAT1, FAXDC2, FBN1, FBXO38, FECH, FER, FEZ1, FFAR3, FGF10, FGF7, FGF9, FHIT, FILIP1L, FLNB, FLT3LG, FMO1, FN1, FOS, FOSB, FOSL1, FPGS, FRY, FTL, FTSJ3, FXYD1, FYN, G6PC1, GAB2, GABRA2, GABRE, GADD45B, GALNT6, GAS7, GATAD2A, GBA1, GBP2, GCH1, GCK, GCKR, GCM2, GFRA3, GGT1, GGT7, GHSR, GINS1, GINS2, GJB2, GLA, GLI3, GLIPR2, GLMP, GLOD4, GLS2, GLUD2, GM2A, GMFB, GNA15, GNAL, GNAQ, GNAS, GNAT1, GNB2, GNB3, GNB5, GNG11, GNG12, GNG5, GNPTAB, GON7, GPI, GPR135, GPR152, GPR153, GPR18, GPR183, GPR37, GPR68, GPR75, GPR83, GPT, GRTP1, GSTA4, GSTK1, GSTM3, GSTO1, GSTZ1, GTF2H3, GTPBP1, GULP1, GYPA, H1-6, H2AC21, H2AC6, H2AX, H2AZ2, H2BC11, H2BC12, H2BC21, H3C1, H3C3, H3C6, H4C1, H4C11, HACD2, HDAC1, HDAC5, HDGFL3, HEATR3, HES1, HFE, HGH1, HIC2, HIP1, HLA-DPA1, HLA-DQA1, HLA-DQB1, HLA-DRB4, HLX, HMGA2, HNRNPA0, HNRNPA2B1, HNRNPA3, HNRNPH1, HOOK1, HOXB7, HOXC10, HOXC13, HPRT1, HRAS, HSF2, HSP90AA1, HSP90AB1, HSPA12A, HSPA1B, HSPA6, HSPA8, HSPD1, HTR2A, HTR4, HUNK, ICAM2, ID1, IDI1, IER3, IFI16, IFI27, IFI30, IFIT3, IFNA17, IFNA21, IFNA5, IFNAR2, IFNB1, IFNGR2, IGF1R, IGF2, IGF2R, IGFL3, IKZF1, IL10, IL10RB, IL17RB, IL1R1, IL1R2, IL1RN, IL27RA, IL33R, IL36G, IL6, ILK, IMPA2, INPP1, INPP5F, INSIG1, IP6K2, IPO5, IQSEC2, IRF1, IRF8, IRS1, ITCH, ITGA2, ITGA3, ITGA4, ITIH2, ITM2B, ITM2C, JAK2, JCAD, JDP2, JMJD6, JOSD1, KAT6A, KCND3, KCNJ11, KCNJ16, KCNJ8, KCNK1, KCNMB4, KCTD13, KDM3A, KDR, KHK, KIAA0513, KIF11, KIF14, KIF15, KIF20A, KIFC3, KL, KLC1, KLF2, KLHL20, KLHL36, KLHL5, KLK10, KLK11, KLK13, KNL1, KPNA2, KRT1, KRT20, KYNU, LAMA4, LAMA5, LAMB3, LAMC1, LANCL3, LAPTM5, LAT2, LCN2, LDHA, LGALS3, LGALS9, LIF, LIG1, LIMD1, LIMS3, LLGL1, LMBRD1, LMNA, LMO4, LMO7, LPAR1, LPCAT1, LPCAT3, LPGAT1, LRCH4, LRIG1, LRP4, LRR1, LRRC8C, LSM3, LUM, LY6E, LYPD2, LYPLA1, LYPLA2, MAD2L1, MAGEA10, MAGED2, MAGOH, MANF, MAOA, MAP1B, MAP2K2, MAP2K4, MAP2K6, MAP3K8, MAPK1, MAPK12, MAPK6, MAPK8, MAPKAPK3, MARCKS, MAVS, MBOAT7, MCM3, MCM4, MCM8, MCTS1, MDH1, MED1, MED10, MED13, MED17, MEF2C, MERTK, MGLL, MGRN1, MGST1, MICAL2, MKKS, MKNK2, MLF2, MLIP, MME, MMP2, MMP3, MMP9, MORC4, MOS, MPDU1, MRPL10, MRPL18, MRPL42, MRPL49, MRPL50, MRPL52, MRPS12, MS4A4A, MSI1, MT1B, MTF1, MTHFD2L, MTMR7, MTOR, MTX1, MUC20, MUSTN1, MX1, MX2, MXI1, MXRA7, MYB, MYC, MYCN, MYH10, MYH2, MYRF, NAA60, NAGPA, NAP1L1, NAPA, NASP, NAV2, NAXE, NBL1, NBN, NCAPH2, NCBP1, NCCRP1, NCF2, NCOA3, NCOR1, NDNF, NDRG2, NDRG3, NDST1, NDUFA13, NDUFB2, NDUFS6, NECTIN4, NEMF, NEO1, NET1, NEU1, NFIB, NFKB1, NHLH2, NHSL2, NIBAN1, NIN, NKG7, NKX2-8, NLK, NLRC5, NME7, NPFFR1, NPM1, NPM3, NR1D1, NR4A1, NR4A2, NRAS, NRCAM, NRIP3, NTAQ1, NTSR2, NUP133, NUP62CL, NUP88, NUP93, NUPR1, NUSAP1, OAS2, OCEL1, OCLN, ODC1, OGA, OGT, OPN3, OPRD1, OPTN, OR13C5, OR1Q1, ORM1, ORM2, OTULIN, P2RY6, P3H2, P4HA1, PAK1IP1, PAK2, PALLD, PAWR, PBK, PBX1, PCCA, PCDH18, PCDHGA12, PCGF3, PCGF5, PCGF6, PCLO, PDCD10, PDCD2, PDE10A, PDE1A, PDE1B, PDE3A, PDGFA, PDGFC, PDGFRA, PDGFRB, PDK1, PDK4, PDLIM7, PDZK1IP1, PEG10, PENK, PEX1, PEX12, PEX5, PFDN5, PFKFB1, PFKP, PFN2, PGR, PHF11, PHF3, PHGDH, PHIP, PHLDA1, PHLDA2, PHLDA3, PHLPP1, PHTF2, PHYH, PICK1, PIK3CA, PIK3CB, PIK3CG, PIK3IP1, PIK3R1, PIK3R2, PIK3R3, PIK3R5, PIM1, PKIA, PKM, PLAT, PLAU, PLCB1, PLCG1, PLEKHA4, PLEKHO1, PLK1, PLK2, PLOD3, PLPP2, PLPP3, PLPP5, PLS1, PLXNA3, PMAIP1, PMM1, PNP, POLD1, POLD2, POLQ, POLR2D, POLR2G, POLR2H, POR, PORCN, POU2F3, PPA1, PPFIA1, PPIC, PPOX, PPP1CB, PPP1R16A, PPP1R3B, PPP1R3D, PPP2CA, PPP2R1A, PPP2R5D, PPT1, PRDX2, PRKAB2, PRKACB, PRKACG, PRKAR1A, PRKAR2A, PRKCE, PRKCG, PRKCI, PRKDC, PRKRA, PRMT2IP, PRPF6, PRR5-ARHGAP8, PRUNE2, PSEN1, PSMA5, PSMB10, PSMB7, PSMB9, PSMC2, PSMC5, PSMD1, PSMD10, PSMD11, PSMD14, PSMD4, PSMD7, PSMD8, PSME1, PSME4, PSMF1, PTBP3, PTCRA, PTDSS1, PTEN, PTF1A, PTGR1, PTGS2, PTH1R, PTK2, PTMA, PTP4A1, PTPN14, PTPN18, PTPN2, PTPN21, PTPN6, PTPRC, PTPRJ, PTPRN, PTPRN2, PXMP2, RAB11A, RAB11FIP2, RAB13, RAB3GAP1, RAB3GAP2, RACK1, RAD51AP1, RAET1G, RAF1, RAP1A, RAPGEF5, RASA1, RASL11A, RBBP4, RBFOX1, RBM3, RBM34, RBM39, RBM4, RBP4, RCAN1, RCC1, RET, REV3L, RFX1, RGMA, RGS1, RGS2, RGS4, RHBDF2, RHOB, RIC3, RIF1, RIPK4, RIPOR2, RMDN1, RNASET2, RNF122, RNF181, RNF187, RNF2, RNF4, RNF6, RNGTT, RNPS1, RORA, RPE, RPF1, RPGRIP1L, RPL13, RPL15, RPL26, RPL31, RPL34, RPL37A, RPL5, RPL7A, RPL8, RPLP0, RPS11, RPS15, RPS17, RPS21, RPS27A, RPS27L, RPS6KA6, RPS9, RTN4, RTRAF, RUBCN, RUNX2, RUNX3, RXYLT1, RYR3, S100A8, S100B, S100P, SARM1, SAT1, SAXO4, SBNO2, SBSPON, SCCPDH, SCFD2, SCG5, SCN2A, SDC1, SDHA, SEC23A, SEC23B, SEC61A1, SEC62, SEL1L3, SELL, SEMA3A, SEMA3C, SEMA4C, SENP2, SERPINA6, SERPINB2, SERPINE1, SERPINH1, SESN1, SETBP1, SETMAR, SFPQ, SFRP1, SH3RF1, SHISA5, SIGIRR, SIRPA, SIRT7, SKA1, SKI, SKIL, SLA, SLC11A1, SLC12A5, SLC16A1, SLC1A4, SLC1A5, SLC1A6, SLC24A2, SLC25A37, SLC2A2, SLC2A3, SLC2A7, SLC30A1, SLC39A13, SLC39A14, SLC39A6, SLC4A1, SLC6A15, SLC6A16, SLC7A1, SLC9B2, SLCO3A1, SLFN12L, SMAD7, SMAD9, SMC2, SMPDL3B, SNAPC4, SNED1, SNRPA, SNTB1, SNX10, SNX18, SNX19, SOCS1, SOCS3, SOHLH2, SORBS1, SORL1, SOS2, SP100, SP8, SPATA7, SPC24, SPDEF, SPDL1, SPG7, SPINK4, SPINK9, SPINT1, SPIRE1, SPSB3, SPTBN1, SPTBN4, SPTY2D1, SRGN, SRSF3, SRSF6, SRSF8, SSB, SSR1, SSTR1, ST3GAL5, ST6GALNAC1, STARD10, STAT1, STAT3, STC1, STEAP1, STIP1, STK33, STK38, STOML2, STT3A, SULT2A1, SULT2B1, SUPT5H, SURF1, SUSD6, SUZ12, SYBU, SYCP2, SYT11, SYTL2, TAC1, TAF1, TAF15, TAF1D, TAF9B, TAL1, TAP1, TARDBP, TAX1BP3, TBC1D8, TBCB, TBXT, TCERG1, TCF12, TCF20, TCF25, TCIM, TCIRG1, TDG, TEC, TERF1, TGFA, TGFB1, TGFB2, TGS1, THAP4, THBS1, THOC7, THRAP3, TIAM2, TIE1, TIMM17A, TIMMDC1, TIPIN, TK1, TLR3, TMCO4, TMEM106A, TMEM176B, TMEM209, TMEM229B, TMEM230, TMEM62, TMEM63A, TMEM67, TMIE, TMOD1, TMSB15A, TMTC1, TNC, TNFAIP1, TNFAIP3, TNFAIP6, TNFRSF10B, TNFRSF11B, TNFRSF9, TNFSF12, TNIP1, TNNT2, TOB1, TOGARAM1, TOLLIP, TOX, TP53AIP1, TPBG, TPP1, TPX2, TRAF4, TRAF6, TRAM1, TRAPPC8, TREM1, TREX1, TRIM11, TRIM15, TRIM16, TRIM2, TRIP6, TRPM2, TRPS1, TSC22D3, TSFM, TSHZ1, TSLIG3A, TSN, TSPAN11, TSPAN12, TSPAN3, TSPO, TSPOAP1, TSPYL4, TTC39A, TTC39C, TTC9, TTK, TTLL3, TTN, TUBA1A, TUBB4B, TYMS, UBA52, UBALD2, UBAP2, UBC, UBE2D1, UBE2J1, UBE2K, UBE2L3, UBE2NL, UBE2S, UBXN10, UCK2, UCP2, UGP2, UGT2B4, UMPS, UNC5B, UPF3A, UPF3B, UQCRC1, USP18, USP36, USP9X, VAMP8, VAPB, VARS2, VAV1, VAV3, VCAN, VDAC1, VEGFC, VIM, VPREB3, VPS37B, VPS54, VSNL1, VSTM2A, VTN, WASF1, WBP11, WDFY1, WEE1, WNK4, WNT6, WT1, WWC1, XBP1, YARS1, YEATS2, YPEL2, YRDC, YWHAE, ZC3H7A, ZEB2, ZFP36L2, ZMAT1, ZNF19, ZNF225, ZNF226, ZNF275, ZNF365, ZNF385A, ZNF395, ZNF433, ZNF501, ZNF503, ZNF512B, ZNF518A, ZNF518B, ZNF703, ZNF76, ZNF808, ZNF91, ZWINT

Column: ADVS-8-2101458-s013.xlsx-S_Table_8_3_GSE21032-Unnamed_71
Caption: Supporting Table 8.3  Click here for additional data file
Genes (1268): A4GALT, AAAS, AADAT, AATF, ABCB7, ABCB8, ABCC9, ABCG2, ABHD4, ABI2, ABL1, ACADM, ACAT2, ACKR3, ACSM3, ACTB, ACTG2, ACTR3, ACY1, ADA, ADAMTS1, ADAR, ADCY1, ADCY3, ADCY6, ADGRE1, ADH1B, ADM, ADRA1B, ADRA2B, ADRB3, AFF1, AGER, AGPAT5, AGRN, AHCY, AHDC1, AHNAK, AK2, AK4, AKR1C2, AKT1S1, ALAD, ALCAM, ALDH1A3, ALDH9A1, ALDOA, ALG12, ALOX5, ALOXE3, ALPP, ANAPC5, ANKRD1, ANKRD11, ANXA11, ANXA8L1, AP5Z1, APBB1, APBB1IP, APH1B, APOBEC3B, AQP4, ARCN1, AREG, ARF6, ARHGAP25, ARHGAP9, ARHGEF10, ARHGEF28, ARHGEF5, ARID1A, ARL5B, ARL6IP1, ARPC3, ARRDC4, ARSF, ARX, ASIP, ASNS, ASRGL1, ASTN2, ATF1, ATP12A, ATP5MC1, ATP5MC3, ATP5ME, ATP5PB, ATP6V0B, ATP6V1B2, ATRAID, AVL9, B3GALT4, B3GNT2, BACE1, BAHCC1, BAHD1, BAIAP2, BAZ1A, BCR, BHLHE40, BIRC3, BLVRB, BMI1, BMP1, BMP2, BOLA1, BOLA3, BPIFC, BPTF, BRCA1, BRCA2, BRD2, BRD3, BRIP1, BRS3, BTBD3, BTG2, BTRC, BUB1, BUB1B, BZW1, C1QA, C1QB, C1QC, C3, C3orf70, C4BPA, C4orf46, C5orf24, C6, C6orf58, C6orf62, C8B, CAB39, CACNG3, CALCR, CALM1, CALR, CAMK2B, CAMKK1, CAPG, CAPN6, CAPS2, CASP2, CASP7, CASP8, CAST, CAT, CATIP, CATSPER3, CAV1, CBS, CC2D1A, CCDC198, CCL2, CCL22, CCL24, CCL25, CCL3, CCL5, CCL8, CCN1, CCN2, CCN5, CCNA2, CCNB1, CCNB2, CCND1, CCNE1, CCNG1, CCNI, CCR5, CCR9, CCS, CCT6A, CD151, CD1B, CD274, CD40, CD44, CD47, CD69, CD74, CD8A, CD8B, CDC20, CDC42, CDC42EP2, CDCA5, CDCA8, CDCP1, CDH11, CDH17, CDH6, CDIPT, CDK1, CDK9, CDKN1A, CDKN1C, CDS1, CEBPD, CELF6, CEP112, CEP135, CEP55, CEP70, CEP97, CFAP126, CFAP210, CFDP1, CFLAR, CHAF1A, CHKA, CHMP2B, CHPF2, CHRD, CHST1, CHST7, CIRBP, CISD1, CKLF, CLCA4, CLCN4, CLDN15, CLDN2, CLIC4, CLIC6, CLPTM1, CNBP, CNOT1, CNOT10, COCH, COG2, COL1A2, COL21A1, COL22A1, COL27A1, COLEC12, CORO2A, COX8A, COXFA4, CP, CPD, CPM, CPOX, CREG1, CRIP2, CRTAC1, CSDC2, CSF1, CSF1R, CSNK1A1, CSRP1, CSRP2, CST2, CTNNA1, CTNNB1, CTNND1, CTSH, CUBN, CXADR, CXCL1, CXCL10, CXCL12, CXCL16, CXCL2, CXCL8, CXCR4, CXXC1, CYB5A, CYC1, CYCS, CYP17A1, CYP2J2, CYP4A11, CYP4F11, CYRIA, DAD1, DAP, DDIT3, DDX17, DDX19A, DDX19B, DDX39A, DEFB113, DEK, DENND5B, DEPDC1B, DESI1, DHCR24, DHCR7, DHDDS, DIABLO, DIP2A, DLG5, DLGAP5, DMAC2, DMXL1, DNAJA1, DNAJB4, DNAJC15, DNAJC21, DNAJC27, DNAJC9, DNTT, DNTTIP1, DOCK1, DOK2, DOLK, DPP8, DUSP3, DUSP6, DYNC1H1, DYNC1I1, DYNLRB1, DYNLT2B, E2F3, E2F8, ECI2, ECT2, EDNRA, EEF1A1, EEF1D, EEF1E1, EEF2, EFCAB11, EFNA1, EGFR, EGR2, EI24, EIF2AK2, EIF2S1, EIF2S2, EIF4A3, EIF4B, EIF4EBP1, ELANE, ELAPOR2, ELF5, ELMOD2, ELP3, EMC1, EMID1, EN2, ENC1, ENO1, EPB41L3, EPHA1, EPHB2, EPN3, EPS8, EPX, ERAP1, ERAS, ERBB3, EREG, ESR1, ETNPPL, ETS1, ETV2, EVI2A, EXOSC4, EZR, F11R, F2, F2R, F3, FAAP100, FAM107B, FAM111A, FAM149A, FAM20C, FAM234B, FAM78A, FAM81A, FANCC, FARSA, FASTKD1, FAT3, FAU, FBXO5, FCER1G, FCGR2B, FDFT1, FDXR, FEN1, FERMT2, FGD4, FGF7, FGF8, FGF9, FGFR1, FGFR3, FGG, FKBP11, FLNC, FN1, FOLH1, FOS, FOSL1, FOSL2, FOXK2, FURIN, FUT8, FXR1, FZD1, GABRA3, GABRP, GADD45G, GALR1, GAS7, GBP2, GCH1, GCKR, GDF6, GDI1, GFI1, GGCX, GGT5, GHITM, GID4, GINS2, GINS3, GJB2, GLRA3, GLS, GLTP, GLUL, GMFB, GMPS, GNA13, GNA15, GNAT2, GNB1, GNG13, GNG3, GNG7, GNRH1, GOLGB1, GOPC, GPC6, GPD1, GPNMB, GPRC5A, GPT, GPX3, GREM1, GRK5, GRN, GRP, GSAP, GSDMD, GSTM1, GSTO1, GTF2A1, GTF2H1, GTF2IRD1, GUCY1A1, H1-0, H2AC11, H2AC15, H2AJ, H3-3B, H3C1, H3C11, H3C6, H3C7, H4C3, H4C4, HACD3, HADHA, HAGH, HAL, HBEGF, HCCS, HCFC1R1, HDAC4, HDAC7, HECTD4, HERC5, HIPK1, HIVEP1, HIVEP2, HLA-C, HLA-DPB1, HLA-DQA2, HLA-DRA, HLA-DRB5, HLA-F, HLX, HMBOX1, HMGB2, HMGCL, HNRNPH2, HNRNPU, HOXA4, HOXB13, HOXB5, HOXC5, HOXD11, HOXD3, HPSE, HPX, HRH2, HS3ST1, HSD3B7, HSF2, HSP90B1, HSPA6, HSPA8, HSPD1, HSPE1, HSPH1, HTR2A, HTR6, IARS1, ICAM3, ID2, IDO1, IFI16, IFI30, IFITM1, IFNA17, IFNA4, IFNAR1, IFNG, IFNK, IGF2, IGFBP3, IGHMBP2, IGL, IL1R1, IL21R, IL2RA, IL2RB, IL2RG, IL6, IL6ST, ILF2, ILF3, INA, INHBB, INIP, INPP1, INPP5J, IRAK3, IRF1, IRF2, IRF2BPL, IRX1, ISG15, ISG20, ITGAV, ITK, ITM2A, ITPRIPL2, ITSN2, JAM2, JCHAIN, JRKL, JUN, KANK2, KAT5, KCNAB1, KCNK1, KCNK2, KCNS3, KCTD12, KDM2B, KDM3A, KDM4B, KIF11, KIF15, KIF21B, KIF5C, KIR2DL4, KLHDC7A, KLHL9, KLK7, KMT2A, KNL1, KPNA2, KRT13, KRT18, KRT5, KRT84, LAD1, LALBA, LAP3, LAPTM4A, LAPTM5, LDHA, LEF1, LGALS1, LGALS12, LGALS3BP, LGALS8, LGMN, LGR5, LIG4, LLGL1, LMO2, LNX1, LNX2, LPXN, LRCH1, LRFN5, LRIG1, LRRC31, LRRK1, LY75, LYZ, M6PR, MAB21L3, MACO1, MAD2L1, MAFF, MAGEE2, MAOA, MAP3K11, MAP3K20, MAP3K6, MAPK14, MAPK3, MARCKS, MAX, MBD4, MCAM, MCAT, MCL1, MCM7, MCTP1, MDFIC, MDH1, MDM2, MECOM, MED18, MED26, MEIS1, MELK, MEST, METRNL, METTL1, METTL9, MFAP4, MFGE8, MGST1, MGST3, MICB, MID1IP1, MKI67, MLLT1, MMP13, MMP9, MNT, MOSPD3, MPC2, MPO, MPST, MPV17, MPZL1, MRPL3, MRPL58, MSH6, MSN, MSX1, MTARC1, MTF2, MTFR2, MTHFD1, MTMR8, MTUS2, MTX2, MYB, MYC, MYCT1, MYH7, MYL11, MYO7A, MYOM2, NAA10, NAA16, NAGA, NAGS, NALF1, NAMPT, NAP1L1, NAPRT, NAV2, NBL1, NBPF11, NCBP2, NCKAP1L, NCOR2, NCS1, NDFIP2, NDNF, NDRG1, NDUFA3, NDUFB3, NDUFB9, NDUFC1, NDUFS8, NECTIN2, NEIL2, NELFCD, NEO1, NES, NEURL1, NFKB2, NFKBIA, NFX1, NHLH2, NKAIN1, NKX2-1, NLK, NMB, NME4, NNMT, NNT, NOAZFP, NOG, NOP56, NOTCH1, NPM1, NPTN, NPTX2, NPY1R, NQO1, NR2F1, NR3C1, NR4A1, NRG1, NRP2, NSMAF, NT5C3A, NTM, NTRK1, NUP107, NUP50, NUPR1, OAZ3, OBSCN, OCIAD1, ODC1, OFD1, ONECUT3, OR10G9, OR2T33, OR5I1, OR7D2, OR9G4, ORC6, OSCP1, OSGEPL1, OTC, OTUD5, OXLD1, P2RX5, PABPC1, PACSIN3, PADI4, PANK4, PARP1, PBLD, PCBP1, PCDHA6, PCDHB8, PCGF2, PCOLCE, PCOLCE2, PCSK6, PDE4D, PDGFRA, PDGFRB, PDPK1, PDX1, PDXK, PECAM1, PELI2, PEX11A, PEX26, PEX7, PFDN2, PFKP, PGAM1, PGAP2, PGAP6, PHACTR2, PHLDA1, PHLDA2, PHTF2, PI3, PIERCE1, PIEZO1, PIGP, PIH1D2, PIK3C2A, PIK3CA, PIK3CB, PIK3CD, PIK3R1, PIK3R2, PIK3R3, PIK3R5, PINX1, PITX2, PKP4, PLA2G2C, PLA2G4C, PLAGL2, PLBD1, PLCB4, PLCG1, PLCXD1, PLD1, PLD3, PLEK, PLGLB2, PLIN4, PLPP5, PLXDC1, PLXNB2, PLXNC1, PLXND1, PNMA8A, PNP, POLA1, POLD3, POLE, POLE2, POLR2E, POLR2H, POLR2J2, POLR3G, POP7, POSTN, POU2AF1, POU4F1, PPARG, PPFIBP1, PPIC, PPID, PPIP5K2, PPL, PPM1B, PPM1G, PPP1R17, PPP1R26, PPP2CA, PPP2CB, PPP2R1B, PPP2R3B, PPP3CA, PRAME, PRDX5, PRELID3B, PRF1, PRKACB, PRKACG, PRKAR1A, PRKAR1B, PRKAR2B, PRMT8, PRNP, PRODH, PROP1, PRUNE1, PRXL2C, PSAP, PSAT1, PSEN1, PSEN2, PSMA5, PSMA6, PSMB10, PSMB5, PSMB8, PSMC6, PSMD11, PSMD12, PSMD2, PSMD5, PSMD6, PSMD8, PSMD9, PSME2, PSME3, PSMF1, PTAFR, PTEN, PTGES3, PTGIS, PTGS2, PTHLH, PTN, PTPN1, PTPN3, PTPN7, PTPRCAP, PTPRE, PTPRO, PTX3, PVR, PXDN, PXN, PYCARD, PYCR1, PYY, QSOX1, RAB31, RAB6A, RAB9A, RAC1, RACGAP1, RAD9A, RAET1E, RAMP1, RAP1B, RAPH1, RARA, RARG, RARRES2, RASAL1, RASGRP1, RASSF7, RASSF8, RB1, RBBP7, RBBP9, RBL2, RBM14, RBM39, RBPJ, RBPMS, RBPMS2, RCN1, RECQL, REEP3, RELA, RGCC, RHAG, RHBDF1, RHO, RHOA, RHOBTB3, RHOD, RHOJ, RHOV, RIN1, RMDN3, RNASE3, RND1, RND3, RNF135, RNF144B, RNF17, RNF19A, RNF7, ROCK2, RP9, RPAP1, RPL22, RPL27, RPL32, RPL35A, RPL41, RPL6, RPL9, RPLP0, RPLP1, RPN2, RPP38, RPS19, RPS26, RPS3A, RPS6KA1, RPS6KA5, RPS6KB2, RPTOR, RPUSD2, RRAGD, RRM1, RSPH4A, RSRP1, RUNDC3B, RUNX1T1, RUVBL1, RXRA, RYBP, S100A12, S100A4, S100P, S1PR3, SAA1, SAE1, SAR1A, SAT1, SBK1, SBNO2, SCAMP4, SCAND1, SCCPDH, SCD, SCGB3A1, SCN2B, SDC2, SEC24A, SEC61A2, SEMA3D, SENP2, SEPHS1, SERBP1, SERINC5, SERPINA1, SERPINE2, SERPING1, SESN2, SFN, SFRP1, SGK1, SHISAL2B, SIGIRR, SIM2, SIPA1L1, SIVA1, SLA, SLAMF1, SLC12A2, SLC13A1, SLC19A2, SLC1A3, SLC1A4, SLC22A11, SLC22A15, SLC25A20, SLC25A27, SLC25A37, SLC29A1, SLC2A10, SLC30A1, SLC35D1, SLC39A6, SLC4A4, SLC5A8, SLC7A11, SLC7A14, SLC7A2, SMAD4, SMARCD2, SMYD5, SNRPA1, SNRPB2, SNRPD2, SNRPG, SNTB2, SNX2, SOCS3, SOCS4, SOCS7, SOD2, SORL1, SORT1, SOS1, SOS2, SOX13, SP100, SPACA6, SPAG9, SPARC, SPATA45, SPECC1, SPHK1, SPINDOC, SPINK1, SPINK2, SPO11, SPOCK1, SPRED2, SPRR4, SRC, SRPX, SRSF3, SRSF5, SSB, SSBP3, SSTR2, ST3GAL6, ST7, ST8SIA6, STC1, STEAP4, STK17B, STRA6, STT3A, STX5, STXBP5, SULT1A3, SVIL, SYK, SYNCRIP, TAC3, TAF1, TAP1, TARDBP, TBC1D1, TBC1D30, TBC1D9, TBL3, TCEA1, TCF7, TCL1B, TCOF1, TDO2, TEF, TENT5A, TERF2IP, TFF3, TFPT, TFRC, TGFA, TGFBR3, TGOLN2, THOC5, THRB, TIAM1, TIGAR, TIGD3, TIMELESS, TIMP3, TIPIN, TJP1, TK1, TLE3, TM7SF3, TMED2, TMEM106B, TMEM132A, TMEM147, TMEM14A, TMEM158, TMEM263, TMEM35A, TMEM45A, TMPRSS11B, TNFAIP3, TNFAIP6, TNFAIP8, TNNC1, TNNT1, TNNT2, TNXB, TOB1, TOP1MT, TOP2A, TOPBP1, TP53AIP1, TP53I3, TPBG, TPD52L1, TPM3, TPR, TRA2B, TRAF3, TRAF3IP3, TRAF6, TRAPPC10, TRIM22, TRIM33, TRIM37, TRIO, TRIP13, TRMT1, TRMT2A, TRPC7, TRPS1, TRPV2, TSC2, TSPAN5, TSPAN7, TTC3, TTC8, TTK, TUBA3C, TUBA8, TUBB3, TUBB4A, TUBGCP3, TUG1, TWF1, TXNIP, TYRO3, UBA52, UBE2C, UBE2D1, UBE2E1, UBE2Q1, UBE2QL1, UBE2S, UBE2T, UBE4B, UFSP2, UGCG, UGDH, UGT2B17, UGT2B7, UNC5D, UPF1, UPP1, UQCC4, UQCR11, UQCRHL, UROD, USP15, USP37, UTP4, UTY, UXS1, VASP, VCAN, VCPIP1, VDAC1, VDAC2, VHL, VMA22, VWF, WDHD1, WDR1, WDR11, WDR12, WDR75, WDR83, WNT7A, WT1, WWC3, WWOX, WWP1, XAB2, XIAP, XPO1, XRCC6, YME1L1, YY1, ZBTB6, ZCCHC3, ZDHHC24, ZFHX3, ZFYVE1, ZFYVE26, ZMIZ2, ZMYM1, ZNF114, ZNF197, ZNF221, ZNF292, ZNF343, ZNF415, ZNF449, ZNF45, ZNF532, ZNF560, ZNF600, ZNF766, ZNF777, ZNFX1, ZNRF3, ZSCAN21, ZSCAN31
